Paper: PMC10876949
Source: Rummagene, which extracts columns of genes from supplementary tables. Genes are given as human symbols even where the study used another organism, and not in the table's order.

Column: 41467_2024_45703_MOESM4_ESM.xlsx-Fig4f-gene_id; 41467_2024_45703_MOESM4_ESM.xlsx-Fig4f-gene_id_1
Genes (31): ACTN1, COL11A2, COL15A1, COL24A1, COL2A1, COL4A4, COL9A1, CPT1B, CSF1, DGAT2, DKK1, DKK3, FABP4, HS3ST1, HS3ST3A1, HS3ST3B1, HSPG2, ITGA11, ITGA7, ITGA8, LAMA2, LPAR3, MMP1, MMP13, NID2, PLIN2, PPARG, THBS2, THBS3, THBS4, XYLT1
